Gene lists read by software from the paper's tables and supplementary files (Rummagene). Names were converted to human gene symbols, whatever the organism studied; row order is not kept.

Genes (589): ACOT4, COX16, ADSS1, FCF1, GALC, SERPINA2, SERPINA1, EIF2S1, CCDC197, FOXG1, POLE2, LGALS3, PTGER2, NFKBIA, PNP, CHD8, AK7, SIX6, TDRD9, NRXN3, SERPINA12, OR5AU1, DDX24, NPC2, NEDD8-MDP1, NIN, IFI27L1, GZMH, EFCAB11, TMED10, OR11H12, MBIP, NYNRIN, RBM25, CMTM5, DTD2, DEGS2, ZFYVE21, CHURC1, KHNYN, RIN3, RTL1, ZFP36L1, MDGA2, ZNF839, GMFB, LTB4R, BRF1, SYNDIG1L, CEBPE, RALGAPA1, DLST, GPATCH2L, WDHD1, GPX2, SERPINA5, ZBTB25, MGAT2, EMC9, TSSK4, FAM177A1, CCNK, RDH11, PRIMA1, ATG2B, SERPINA10, REC8, MOK, DHRS2, FLRT2, BATF, PNMA1, SERPINA11, POTEM, KCNK13, NUDT14, VIPAS39, HHIPL1, GALNT16, OR4K14, BCL11B, EAPP, FAM161B, RNASE7, APEX1, GPR135, GLRX5, ARHGEF40, DYNC1H1, OTX2, CARMIL3, NAA30, CEP128, OR4K15, TMEM229B, GPR68, SLIRP, DGLUCY, ABCD4, KIAA0586, TM9SF1, NDUFB1, BEGAIN, MED6, SNW1, ZFYVE1, DACT1, L2HGDH, RNF31, OR4K17, MAP3K9, SYNE2, MYH7, CRIP2, PAPLN, IFI27L2, RD3L, BAG5, SLC24A4, ERO1A, SMOC1, KCNK10, GON7, NOVA1, HECTD1, RTN1, FRMD6, RIPK3, ESR2, COQ6, SIX1, PRKCH, SRP54, TC2N, TMEM253, CMA1, PALS1, OR4E2, TGM1, GSKIP, FLVCR2, NRDE2, LRFN5, BCL2L2, TCL1A, BTBD6, TCL1B, NEK9, TUNAR, PCNX1, PAPOLA, ARHGAP5, PPP1R13B, PPP4R3A, HOMEZ, JAG2, TOX4, NOP9, LRRC74A, GNG2, AJUBA, ARF6, IRF9, RNASE9, NOXRED1, ANGEL1, UNC79, VTI1B, SNX6, EVL, PPP2R5C, PRORP, SSTR1, MAP4K5, MAPK1IP1L, C14orf180, TBPL2, RPGRIP1, FSCB, TMEM260, PRMT5, JPH4, ACOT2, POTEG, SDR39U1, RAB2B, TEP1, THTPA, TRAF3, TINF2, SLC22A17, MIA2, PPP2R5E, OR4K5, ATP6V1D, EDDM3A, CDC42BPB, AP4S1, PSMC1, KLHL28, CPNE6, GARIN2, DCAF11, FOXN3, SERPINA3, CKB, CHGA, GPR33, CGRRF1, PAX9, TPPP2, BBOF1, GPR137C, OR11H6, RNASE12, ATXN3, TMED8, CLMN, GTF2A1, CHURC1-FNTB, SYNJ2BP-COX16, LYSET, FERMT2, TEDC1, RHOJ, SLC38A6, TOMM20L, GNPNAT1, FBXO34, PACS2, GEMIN2, LRRC9, DICER1, NFATC4, CINP, ACIN1, ACYP1, WDR20, EXOC5, NEDD8, DNAL1, GPHB5, COX8C, GMPR2, EXOC3L4, GSC, KLHL33, IRF2BPL, PCK2, OR4K1, KCNH5, RNASE2, MIPOL1, MYH6, TTC6, CCDC196, ZC3H14, RNASE13, ACOT6, C14orf93, HSP90AA1, GZMB, EML5, IFI27, SGPP1, CATSPERB, OR4L1, TDP1, AP5M1, PGF, INF2, EIF2B2, ISM2, ESRRB, LRR1, OTUB2, EGLN3, TXNDC16, RPL36AL, TTC5, VCPKMT, RBM23, PLD4, SYT16, YY1, OXA1L, RNASE8, CHMP4A, SLC7A8, ATL1, DORIP1, CCNB1IP1, TTC8, RPS6KL1, SUSD6, DIO3, CRIP1, TMEM121, GOLGA5, STON2, SYNE3, ARMH4, OR4Q3, RNASE3, SLC25A47, PTGR2, FANCM, PLEKHD1, OR6S1, BMP4, EXD2, ACTR10, TMX1, ITPK1, NKX2-1, DAD1, PLEK2, SETD3, ABHD12B, ANG, PSMB5, RAB15, RNASE6, IPO4, CBLN3, CCDC88C, VRTN, BCL2L2-PABPN1, GSTZ1, CLEC14A, C14orf39, JKAMP, STRN3, ARID4A, SLC39A2, SNAPC1, HSPA2, C14orf119, IL25, DAAM1, OR11H4, RAD51B, TEX22, L3HYPDH, TTC9, PROX2, PABPN1, ZNF410, ZFHX2, AREL1, SIX4, PIGH, DPF3, OR4E1, DHRS7, NUMB, SYNJ2BP, PSME1, CDKN3, AP1G2, MIDEAS, CLBA1, ZBTB42, OR4K13, SEL1L, SLC8A3, ZNF219, SERPINA9, TRIM9, PNN, CDKL1, ASB2, CFL2, NDRG2, FAM181A, TTLL5, LIN52, SLC25A29, CEP170B, ALKBH1, ZDHHC22, CDH24, UBR7, MRPL52, FKBP3, SLC35F4, C14orf132, CCDC85C, MLH3, RPS29, BTBD7, RNASE11, EML1, PRKD1, VASH1, OR4N5, RABGGTA, ENTPD5, GPHN, SLC25A21, RNASE10, CNIH1, TRIP11, CTSG, SOS2, RGS6, PYGL, ERH, VSX2, ERG28, TSHR, SERPINA6, SPTSSA, KLHDC1, RCOR1, FOS, SLC7A7, PSEN1, ADCK1, ATG14, ATP5MJ, HIF1A, HNRNPC, NGB, RPS6KA5, PPM1A, BDKRB2, RPL10L, DIO2, SLC39A9, FITM1, LTBP2, DLGAP5, OR4K2, AMN, TECPR2, WDR25, AKAP5, ALDH6A1, ADCY4, PELI2, KTN1, CIPC, TOGARAM1, NID2, ACTN1, STXBP6, SLC10A1, CALM1, WDR89, AHSA1, NEMF, PPP1R3E, MOAP1, IFT43, SPTLC2, ZC2HC1C, MIS18BP1, RIOX1, DCAF5, KLHDC2, BAZ1A, DMAC2L, SERPINA4, CYP46A1, PPP4R4, SRSF5, XRCC3, FBLN5, MTA1, DNAAF2, PTGDR, HEATR5A, NGDN, METTL17, MMP14, TMEM179, HEATR4, SPTB, COA8, DHRS4, EIF5, PSMA3, GPR132, MARK3, RNASE1, CDCA4, MDP1, TRMT5, POMT2, ACOT1, DHRS4L2, MNAT1, AKAP6, FNTB, PRPF39, ZBTB1, WARS1, OR10G2, RNF212B, ADAM21, MAX, SALL2, KIF26A, OR4M1, FUT8, NRL, TGFB3, ZFYVE26, CDC50B, METTL3, FBXO33, OR4N2, GCH1, DLK1, ABHD4, ISCA2, PSMB11, CCDC177, SCFD1, OR11H2, CPSF2, PLEKHH1, SIPA1L1, YLPM1, TRMT61A, TTC7B, PPP2R3C, ANKRD9, OR10G3, NKX2-8, SOCS4, PSMA6, EDDM3B, TRAPPC6B, PCNX4, INSM2, NPAS3, MTHFD1, RNASE4, KLC1, ARG2, BRMS1L, PSME2, G2E3, PSMC6, RTRAF, PIP4P1, PLEKHG3, JDP2, SAMD4A, SEC23A, BDKRB1, TIMM9, CCDC175, STYX, AHNAK2, ASPG, CIDEB, VRK1, OSGEP, GPR65, PPP1R36, RDH12, SIVA1, TMEM63C, OR11G2, PARP2, LRP10, REM2, DHRS1, HAUS4, LTB4R2, SAV1, PTPN21, SAMD15, LGMN, CCDC198, FOXA1, NUBPL, EFS, DDHD1, ADAM20, TNFAIP2, AKT1, SPATA7, SUPT16H, DCAF4, COCH
Column: 41467_2021_23379_MOESM7_ESM.xlsx-Supplementary_Data_3c-Unnamed_13
Caption: study the genomic landscape of NPC subtypes. A total of 2662 somatic mutations including 2**3**  Supplementary Data 3

Genes (794): CDR2, PDILT, ORC6, VPS9D1, SEPHS2, DOK4, USP10, PTX4, DCTN5, IL4R, UBN1, ATP2C2, NSMCE1, STX4, POLR2C, DDX28, CLN3, SMG1, MAF, ZNF213, MEFV, SPG7, SRRM2, OTOA, WWP2, SLC5A11, HSF4, ZNF23, STUB1, EEF2KMT, SETD1A, IST1, PSMB10, NME4, ZNF688, OR2C1, PRR35, MT1E, CFAP119, C16orf78, RHBDL1, GGA2, CIAO3, ZNF174, CDH1, AXIN1, BCKDK, NOMO2, PIGQ, DRC4, PARD6A, EMC8, GINS3, TP53TG3E, VAT1L, TEKT5, ERCC4, ATP2A1, SCNN1G, SNX20, RPL3L, ZFHX3, PHLPP2, OR1F1, ATF7IP2, NHERF2, HBM, FOXF1, PRSS33, CRISPLD2, HSD11B2, DDX19B, ABAT, ATP6V0D1, BEAN1, CSNK2A2, CLEC16A, C16orf82, IFT38, ANTKMT, LCAT, MLST8, RPS2, LYRM1, HPR, MPV17L, NMRAL1, APRT, GP2, TRAPPC2L, WWOX, CES1, RPGRIP1L, ECI1, DCTPP1, ZNF821, RABEP2, PSMD7, CDT1, SLC6A2, GSE1, ZNF646, PLEKHG4, CA5A, NUP93, RPUSD1, PSME3IP1, TERF2, CHST5, BMERB1, MT1B, RAB40C, CDH3, CMTM2, CNTNAP4, TBX6, HEATR3, SEZ6L2, HS3ST6, FLYWCH1, TENT4B, CAPN15, CMIP, HBZ, ADGRG3, CLEC18B, CBFB, ZC3H18, ATXN2L, NDE1, ADAMTS18, ACSM2B, ZSCAN10, GFOD2, NKD1, SYT17, ELMO3, CTRB2, CHST4, TOX3, GCSH, PDPK1, PRMT7, SRCAP, ARHGDIG, RNPS1, CYBA, ITGAD, CDYL2, TGFB1I1, ARL2BP, DDX19A, NME3, ARL6IP1, TMEM170A, TUBB3, PARN, WDR90, CFAP263, ABCC1, GPRC5B, CHP2, MSLN, HP, MAPK8IP3, CIBAR2, ANKRD11, TRAP1, NTN3, EXOSC6, TMEM204, BOLA2, CTRL, RNF40, SDR42E1, TMC5, CMTM3, NHLRC4, ITPRIPL2, ZNF200, TSR3, SNAI3, NPW, PAGR1, ZNRF1, TUFM, NECAB2, CDH16, DNAJA3, SGF29, NOXO1, CARMIL2, TPSAB1, CORO1A, MMP25, ZNF747, GPR139, PPP4C, NOB1, CAPNS2, NPIPB6, HSBP1, ABCC12, COQ9, MYLK3, NPIPA7, DNAAF1, MMP15, ZKSCAN2, RBFOX1, COG8, BCL7C, IFT140, TMEM265, AGRP, CDIPT, BOLA2-SMG1P6, BBS2, DUS2, FA2H, SPNS1, TSNAXIP1, CCDC78, ZNF768, VASN, CDH13, CHD9, DPEP2, CORO7-PAM16, MYL11, EIF3CL, CLEC3A, FANCA, NUDT7, KIF22, PHAF1, PRM1, RRAD, SLC38A8, MT3, TMED6, MYH11, FOXL1, FHOD1, WDR24, ZDHHC1, ZFP1, FCSK, NIP7, NLRC3, PLA2G15, YPEL3, MRTFB, WFIKKN1, FAM234A, CRAMP1, KDM8, ENKD1, TNFRSF17, ZNF843, RAB11FIP3, SULT1A3, PLA2G10, IRF8, MT1F, SSTR5, PRM2, ZCCHC14, RSPRY1, C16orf90, ZNF267, MVD, SNRNP25, TFAP4, RSL1D1, ZNF598, CES2, PGAP6, ZFP90, CA7, PLK1, BICDL2, MARF1, MT1H, SMPD3, PDIA2, HYDIN, CLEC18A, ARHGAP17, GAN, GNAO1, CACNA1H, DEXI, FBRS, PIEZO1, TELO2, GALNS, MCRIP2, KCTD13, SLC12A4, GLIS2, UBALD1, TNP2, RANBP10, NPIPB15, NOMO1, USP31, PRDM7, ELOB, CORO7, SH2B1, TLCD3B, CETP, PRSS54, CMC2, TP53TG3, GSG1L, NPIPA3, CALB2, SLX1B, TMEM231, MT1A, C16orf89, NAGPA, ZNF785, CYB5B, ZSCAN32, TMEM186, FLYWCH2, WFDC1, MT2A, NPIPB8, VPS4A, CARHSP1, ZNF205, MTSS2, XPO6, CHTF18, MSRB1, CDH8, FBXL8, DNAJA2, PLLP, RPL13, NAE1, TMEM114, SLC7A6, RGS11, IL17C, RIPOR1, TIGD7, EIF3C, NQO1, NUDT16L1, COG7, PLCG2, DNAH3, MLKL, CDH15, FIMP1, ADAT1, CFAP20, ACSM3, FBXO31, SOCS1, DNASE1L2, DPEP3, MGRN1, SNTB2, CTU2, N4BP1, CLEC19A, USP7, B3GNT9, NPIPB11, CX3CL1, PYCARD, PAM16, ZNF597, ABCC11, MRPS34, HS3ST4, TNFRSF12A, HAGH, PPL, PKD1L2, ZDHHC7, RRN3, GLYR1, TK2, IRX5, MPG, ZNF48, CMTM1, MAZ, CASKIN1, NUTF2, KREMEN2, MAPK3, GNPTG, SRL, ATMIN, NPRL3, PDPR, TEDC2, RAB26, LAT, PRSS36, KIAA0513, GDE1, CTF1, CDH11, FBXL19, WDR59, LRRC36, SYCE1L, TRIM72, NTHL1, RHOT2, DEF8, SPMIP8, PKMYT1, CNOT1, DCUN1D3, PGP, HBA2, CPPED1, ITFG1, SULT1A1, NDRG4, ZNF469, CEMP1, TAT, CRYM, DNASE1, KCTD5, ZFPM1, ST3GAL2, ZNF771, GSPT1, METRN, TMEM219, CHST6, JMJD8, NUPR1, ZNF263, IL32, AHSP, NOMO3, METTL26, SLC7A5, ACSM2A, CIAO2B, ZNF778, SULT1A2, HS3ST2, SNN, TP53TG3B, KATNB1, KIFC3, HERPUD1, ZG16, ABCC6, SPATA33, TXNDC11, HBQ1, RPS15A, KAT8, ASPHD1, BOLA2B, ZNF423, LMF1, MON1B, CBFA2T3, ZNF689, IRX6, METTL22, ADCY9, FUS, GTF3C1, GFER, CLCN7, SALL1, PKD1, ZNF500, MEIOB, INO80E, COX6A2, SOX8, C1QTNF8, CCDC154, LITAF, CLEC18C, ALDOA, BAIAP3, LCMT1, TRADD, HMOX2, DBNDD1, TANGO6, E4F1, GREP1, TP53TG3F, MVP, CHMP1A, HBA1, ZNF19, UNKL, TAF1C, NPIPB4, DHX38, MPHOSPH6, PYDC1, MT1X, DNAAF8, PKD1L3, LPCAT2, ITGAX, GOT2, TAOK2, PRKCB, VWA3A, RBL2, SLC38A7, SF3B3, CD19, EXOC3L1, HSDL1, HDIP1, HAS3, ACD, BANP, TP53TG3C, MT4, PRSS8, KLHDC4, GRIN2A, CKLF-CMTM1, CNGB1, ADCY7, MC1R, NOD2, PDF, POLR3K, LDAF1, KCNG4, PMFBP1, HIRIP3, EDC4, TERF2IP, CYLD, PMM2, ESRP2, POLR3E, CMTR2, RNF166, CCL17, ACSM1, TCF25, KATNIP, NPIPB3, NAA60, MEAK7, MTHFSD, KCTD19, ARMC5, ACSF3, NFATC3, SNX29, NPIPA5, PDZD9, METTL9, COTL1, BRD7, SLC7A6OS, CBLN1, TVP23A, CHTF8, PRSS41, COG4, VAC14, DYNLRB2, CCNF, AMDHD2, CKLF, JPH3, CDH5, SLC22A31, STX1B, CIITA, SLC9A5, RMI2, CENPN, GPT2, UMOD, IL21R, PABPN1L, EARS2, PALB2, CCDC102A, VPS35, PRRT2, MMP2, TNRC6A, ZNF276, C16orf54, PRM3, NUDT21, NUBP1, TPPP3, CLDN9, PHKB, CES4A, IQCK, HCFC1R1, BCAR1, CMTM4, MBTPS1, CD2BP2, ANKS3, THOC6, C16orf96, TBC1D24, SLX1A, TSC2, CENPT, CPNE2, EEF2K, ERN2, CEP20, E2F4, MATCAP1, IGSF6, HSD3B7, C16orf46, IL34, DYNC1LI2, USB1, TMC7, PRSS53, PRSS21, UTP4, MRPL28, PRSS27, PDP2, CLDN6, TRAF7, HSD17B2, MLYCD, FBXL16, TPSB2, HAGHL, SHISA9, NOL3, SLC12A3, MARVELD3, CACNG3, RNF151, IGFALS, PDXDC1, NETO2, HAPSTR1, TXNL4B, ROGDI, KLHL36, PSKH1, SBK1, KRABD5, QPRT, CDIP1, DOC2A, ZNF75A, NPIPA1, VKORC1, CREBBP, ZNF629, ZP2, ABCA3, COQ7, UBE2I, ATP6V0C, ATXN1L, DPEP1, LONP2, TMEM208, LDHD, RUSF1, NPIPB5, ORAI3, GABARAPL2, CTRB1, ZNF668, NRN1L, SYNGR3, NUBP2, AMFR, SEC14L5, SLX4, ERI2, IL27, NTAN1, FTO, NFAT5, ALG1, TBL3, NDUFB10, SPATA2L, TERB1, MT1M, C16orf86, COX4I1, ADGRG1, PAQR4, CDK10, CFDP1, GINS2, OSGIN1, SHCBP1, AP1G1, DECR2, VPS35L, DRC7, UQCRC2, TPSG1, SCNN1B, IRX3, SETD6, AQP8, CPNE7, CES3, SMIM22, KARS1, CES5A, CIAPIN1, SPIRE2, FOXC2, EME2, TP53TG3D, PRR14, THUMPD1, DHODH, RHBDF1, PRSS22, MOSMO, CNEP1R1, ITGAL, ANKS4B, TPSD1, APOBR, SIAH1, ZNF764, ADAD2, MT1G, NLRC5, SPN, C16orf95, ITGAM, BCO1, ACSM5, GNG13, RBBP6, NPIPA2, RFWD3, SLC5A2, AKTIP, ZNF319, UQCC4, ZG16B, NFATC2IP, FAHD1, XYLT1, CCP110, CTCF, THAP11, NPIPB9, TBC1D10B, BFAR, ZC3H7A, OGFOD1, BRICD5, GLG1, EMP2, NDUFAB1, GDPD3, CLMB, CCL22, LUC7L, ADGRG5, AARS1, SPSB3, UBFD1, MAP1LC3B, KNOP1, PHKG2
Column: 41467_2021_23379_MOESM7_ESM.xlsx-Supplementary_Data_3c-Unnamed_15; 41467_2021_23379_MOESM7_ESM.xlsx-Supplementary_Data_3c-Unnamed_16
Caption: study the genomic landscape of NPC subtypes. A total of 2662 somatic mutations including 2**3**  Supplementary Data 3

Paper: PMC8144567 (part 5 of 5)
